Paper: PMC6584997
Source: Rummagene, which extracts columns of genes from supplementary tables. Genes are given as human symbols even where the study used another organism, and not in the table's order.

Column: 10020_2019_Article_98.nxml--Target
Caption: We evaluated the negative association of the “selegiline” drug, which inhibits the apoptosis in M-**1**  Anti-melanoma repurposed candidate drug molecules and supporting information based on a wide range of data analysesCYP3A7PDE3ACYP3A7, NAT2CYP1A2, CYP1B1, CYP2D6, PDE3ACYP1A1, EGFRABCC3, CYP1A1, CYP1A2CYP19A1, ESR1CYP1A2CYP2A6CYP2A6, TERTCYP1B1SLC22A5, CYP3A7PLA2G2ATYRSLC22A5UGT1A1CYP1B1, CYP2C8, CYP3A7, UGT1A1, ESR1DCKEDNRAABCC3, CYP2A6CYP2A6, CYP3A7GSTP1
Genes (12): CYP3A7 CYP1A2 DCK PDE3A TYR SLC22A5 CYP2A6 PLA2G2A UGT1A1 CYP1B1 GSTP1 EDNRA
